Paper: PMC8784893
Gene lists read by software from the paper's tables and supplementary files (Rummagene). Names were converted to human gene symbols, whatever the organism studied; row order is not kept.

Column: 00375-2021.nxml--Unnamed_12
Genes (5): BNC2, CNTN2, NR3C1, NTN4, PIGF

Column: 00375-2021.tableS4.xlsx-Candidates-LAM_cell_profiles-Table_S4_Expression_analysis_of_candidate_pleiotropic_genes_using_dataset_of_Guo_et_al
Genes (47): ABHD12, ACSS1, ADAM12, AMDHD1, ANKH, ATP6V1E2, BNC2, CCDC38, CNTN2, CRIPT, DSTYK, EIF3H, EPAS1, FBXL7, GAD1, GASK1B, GRIA2, HAL, IGFBP3, METAP2, MYO3B, NR2F2, NR3C1, NTN4, NUAK2, OTULIN, PALM2AKAP2, PCDH9, PIGF, PTPN3, PYGB, RAD21, RBBP5, RHOQ, SAMD5, SASH1, SLC30A8, SNRPF, SNX13, SOCS5, SP5, TMCC2, TMEM81, TNS3, TXN, UTP23, VSX1

Column: 00375-2021.tableS6.xlsx-NR3C1_interactors_-_lung_funct-Table_S6_Gene_candidates_linked_to_lung_function_Shrine_et_al_Nat_Genet_2019_and_coding_for_NR3C1_interactors
Genes (16): ALX1, AP3B1, CAMK2G, ELAVL2, FKBP4, JCAD, JMJD1C, LMOD1, MTCL1, NCOR1, OTUD4, PITPNM3, SATB2, SMARCA2, TRIP11, ZFP82
